Paper: PMC12755998
Source: Rummagene, which extracts columns of genes from supplementary tables. Genes are given as human symbols even where the study used another organism, and not in the table's order.

Column: mmc1.docx-2-Olfactory_receptors
Genes (6): OR1A1 OR1G1 OR2W1 OR5M3 OR7D4 OR8D1
